Gene lists read by software from the paper's tables and supplementary files (Rummagene). Names were converted to human gene symbols, whatever the organism studied; row order is not kept.

Genes (89): ACVR1, ADAM8, ADAMTS1, ANGPTL4, BICC1, BMP4, BMPR2, BNC2, C1S, CALCRL, CALD1, CAMK2D, CCBE1, CCDC80, CDK14, CEACAM1, CEP170, CFP, CHP2, CLU, COL4A2, COL7A1, CRISPLD2, CSPG4, CTSK, CTSL, CXCL10, CYP1B1, DCN, DENND5A, EGF, EPHA2, ERBB2, F3, FAP, FBLN5, FLI1, FLT4, FOXC2, FXYD6, GIMAP6, HEG1, HMOX1, HOXB13, IL1A, ITGA1, ITGA3, ITGA5, ITGB1, ITGB3, KCNJ8, LAMA3, LAMA4, LAMC1, LGALS1, LHFPL6, LOX, LTBP4, MMP13, MMP9, MYLK, NID2, NME4, PALM2AKAP2, PDGFC, PIK3CD, PLAUR, PLCG2, PTGS2, PXDN, ROBO4, ROCK2, RORB, RRAS, SACS, SCG2, SERPINH1, SFRP1, SH2B3, SMURF2, STAT1, SYNE1, TGFB1, TGFBI, TIMP1, TIMP2, TNFSF12, VEGFC, ZCCHC24
Column: oncotarget-07-83424-s002.xlsx-Nanostring-Unnamed_5
Caption: several extracellular matrix proteins, integrins and EMT transcription factors (Figure 4A and 4B and **Supplementary Table S1**)

Genes (88): ACVRL1, ADAMTS8, ADGRA2, AEBP1, AKT1, ANGPT2, ANGPTL2, APOD, AREG, CAMK2A, CAMK2B, CAMP, CAVIN1, CD34, CD44, CDH13, CLEC3B, CLIC4, COL6A3, CXCR4, DST, ECSCR, EGFL7, EGLN2, ELK3, ERBIN, EREG, ETV4, FBLN1, FBN2, FGFR4, FMOD, FRAS1, FREM1, FST, HIPK2, HOXB3, ICAM1, IL15, IL1B, ILK, ITGB4, JAG1, LAMB3, LAMC2, LIFR, LY96, MED1, MEOX2, MET, MMP1, MMP14, MMP3, MS4A6A, MYH11, NF2, NFATC2, NR4A3, NRXN3, PDCL3, PIK3R1, PKN1, PLA2G3, PLAU, PLCG1, PNPLA6, POPDC3, PTPRC, QKI, RAMP2, RBPJ, RTN4, S1PR1, SFRP2, SIRT1, SMAD9, SPHK2, SPOCK3, SRF, TGFBR2, TNC, TNFRSF12A, TPM2, TWIST1, TXNIP, VEGFA, VEGFD, WARS1
Column: oncotarget-07-83424-s002.xlsx-Nanostring-Unnamed_9
Caption: several extracellular matrix proteins, integrins and EMT transcription factors (Figure 4A and 4B and **Supplementary Table S1**)

Genes (89): ACHE, ADD1, AKT2, ALB, AMH, BAG2, BGN, BMP5, BMPR1A, C3AR1, CCR2, CHI3L1, CHRNA7, CREBBP, CRIPTO, CTNNB1, CUL1, CX3CL1, CXADR, CXCL12, DDR2, DICER1, EIF4EBP1, EP300, EPHB1, FGF18, GDF5, GPX1, GZMK, HIF1A, HIPK1, HK3, HKDC1, HSP90B1, ID4, IFNG, IL13RA2, IL33R, ITGA7, ITGAM, ITM2A, JCAD, MAPKAPK3, MED23, MGAT5, MGP, MMP17, MTDH, NAA15, NFAT5, NOS3, NOX5, NRCAM, OAS1, P3H2, PDGFA, PEBP4, PKNOX1, PLXNC1, PPP2CB, PPP2R1A, PPP3R1, RB1, RELN, ROCK1, RORA, SDC4, SELE, SEMA3E, SETD2, SHB, SMAD2, SMAD4, SMURF1, SOX17, SRPK2, SRPX2, TBX1, TIE1, TIMP4, TMEM100, TMPRSS2, TNMD, TPSD1, TSHR, VEZF1, VHL, VIT, ZFYVE16
Column: oncotarget-07-83424-s002.xlsx-Nanostring-Unnamed_13
Caption: several extracellular matrix proteins, integrins and EMT transcription factors (Figure 4A and 4B and **Supplementary Table S1**)

Genes (88): AAMP, ADAM17, AGRN, AGT, ALOX5, ANG, ANPEP, AQP1, BMPER, BRMS1, CASP8, CCL8, CD46, CDKN2A, CHD4, CIB1, CMA1, CXCL13, CXCR3, DENR, DLG1, ECM2, EGFR, EIF2AK3, ELOC, EMCN, EMILIN1, EMILIN3, EPAS1, FAM174B, FLT1, GJA5, HGF, HSD17B12, HUNK, IGF1, INHBE, ISLR, ITGA2, KRIT1, KRT7, MAP2K2, MAP3K7, MISP, MMP12, MS4A4A, MTA1, MTBP, MTOR, MYC, NF1, NOS2, NR3C1, NTRK1, OGN, PECAM1, PFKFB1, PFKFB4, PIK3CA, PIK3R2, PITX2, PLA2G2A, PPP1R16B, PTK2, RAC1, RAC2, RAF1, RHOA, RNH1, RPS6KB2, RUNX1, SKP1, SMAD3, SMAD5, SOX9, SRC, SSTR2, STAB2, STAT3, THBS4, TNXB, TYMP, UTS2, VAV2, VEGFB, VSIG4, VWA2, ZFYVE9
Column: oncotarget-07-83424-s002.xlsx-Nanostring-Unnamed_17
Caption: several extracellular matrix proteins, integrins and EMT transcription factors (Figure 4A and 4B and **Supplementary Table S1**)

Genes (89): ACVR1C, ADAM15, ADGRB3, ADGRG1, ADRA2B, AGGF1, APC, ARAP2, BAD, CCL7, CD163, CD2AP, CDC42, CEACAM5, CEP295, CHP1, COMP, CRIP2, CSF2RB, CTSG, CYB561, DESI1, DLL4, DPT, EIF4E2, EVPL, FGF9, GDF15, GLYR1, GTF2I, HAS1, HK2, HRAS, HSPG2, JAM2, KLK3, KRAS, LAMA1, MAP2K1, MAP2K4, MAPK1, MFAP4, MUC1, MYO1D, NFKB1, NME1, NPR1, NR4A1, NUCLEOLIN, PCOLCE, PDCD10, PIK3CG, PIK3R5, PIK3R6, PKM, PLXDC1, PPFIBP2, PRF1, PRKCB, PRKCG, PRKCZ, PROK2, PTEN, PTPRB, PTTG1, RBL1, RBL2, RGCC, RPS6KB1, RUNX1T1, SERPINA1, SLC35A3, SLC44A4, SMAD1, SMC3, SMOC1, SP1, SPDEF, STAB1, TBX4, TCF3, TEK, THBS2, TMPRSS6, TP53, TPSB2, UBA52, VPS13A, WWTR1
Column: oncotarget-07-83424-s002.xlsx-Nanostring-Unnamed_21
Caption: several extracellular matrix proteins, integrins and EMT transcription factors (Figure 4A and 4B and **Supplementary Table S1**)

Genes (89): ADAM28, ADAM9, AHNAK, ALDOA, ARHGDIB, ATP5IF1, B3GNT3, BTG1, C3, CAV1, CCL11, CCL21, CCR3, CD24, CD36, CD82, CDKN1A, CEACAM6, CHAD, COL4A6, CTNND1, CXCR2, CYBB, DAG1, DCC, ELOB, ENO1, ENO2, ENPEP, EPHB4, FASLG, FGFR2, FREM2, GALNT7, GDF6, GIMAP4, GPI, HAPLN1, HDAC5, HOXA7, HPSE, ITGA6, ITGB1BP1, ITGB2, KDM1A, KDR, KISS1, KRT19, LAMA5, MMP10, MMP24, MRC1, MYCL, NAP1L3, NDP, NODAL, NRP2, NRXN1, PDPN, PLS1, PROM1, PRSS8, PTGDS, PTGIS, PTK2B, RBX1, RPS27A, SERINC5, SERPINF1, SET, SH2D3A, SH3YL1, SLC12A6, SLC2A1, SLC37A1, SNRPF, SORD, SPARCL1, TAL1, TBXA2R, TCF20, TFDP1, TNFRSF1A, TNFSF13, TNN, VAMP8, VCAM1, WIPF1, WNT5A
Column: oncotarget-07-83424-s002.xlsx-Nanostring-Unnamed_25
Caption: several extracellular matrix proteins, integrins and EMT transcription factors (Figure 4A and 4B and **Supplementary Table S1**)

Genes (89): ADAP1, ADGRB1, AP1M2, ARHGAP32, BCAS1, BMPR1B, CBLC, CDC50B, CDH1, CDS1, CGN, CLDN1, CLDN3, CLDN4, CLDN7, CLEC2B, CTSH, CXCL17, ENO3, EPCAM, EPHA1, EPHB3, EPN3, EPS8L1, ERBB3, ERMP1, ESRP1, F11R, FBP1, FGL2, FOXO4, FUT3, GATA4, GRHL2, GSN, HDHD3, HOXA5, HSPB1, IBSP, ID1, IL10RA, IL18, IL1RN, IRF6, ISL1, ITGA9, ITGB6, ITGB7, JAM3, LAD1, LDHA, LEFTY1, LLGL2, LRG1, MAPK3, MMRN2, MT3, MYO5C, NDNF, NOTCH1, OCLN, OVOL2, PDK1, PGK1, PLA2G10, PLA2G2D, PPL, PRELP, PRSS22, PTK6, PYCARD, RBM47, SAMSN1, SNAI1, SOD1, SPINK5, SPINT1, SV2B, TACSTD2, TF, TJP2, TMC6, TMPRSS4, TNF, TOM1L1, TSPAN1, VWA1, ZC3H12A, ZFPM2
Column: oncotarget-07-83424-s002.xlsx-Nanostring-Unnamed_29
Caption: several extracellular matrix proteins, integrins and EMT transcription factors (Figure 4A and 4B and **Supplementary Table S1**)

Genes (59): AGK, AGR2, AMMECR1L, APOH, ASPN, BMP7, CC2D1B, CKMT1A, CNOT10, CNOT4, COG7, DDX50, DHX16, DNAJC14, DSC2, EDC3, EGLN3, EIF2B4, ELF3, ERCC3, FCF1, FGFR3, GPATCH3, HDAC3, ID2, ITGA8, ITGB8, KRT1, KRT14, MAF, MRPS5, MTMR14, NDRG1, NOL7, NUBP1, PRPF38A, PRR15L, RAB25, S100A14, S100A7, SAP130, SCNN1A, SF3A3, SLPI, SNAI3, SOX2, ST14, SYK, TJP3, TLK2, TMUB2, TNFSF10, TRIM39, USP39, VAV3, ZC3H14, ZKSCAN5, ZNF143, ZNF346
Column: oncotarget-07-83424-s002.xlsx-Nanostring-Unnamed_33
Caption: several extracellular matrix proteins, integrins and EMT transcription factors (Figure 4A and 4B and **Supplementary Table S1**)

Paper: PMC5347779
